Paper: PMC10587214
Gene lists read by software from the paper's tables and supplementary files (Rummagene). Names were converted to human gene symbols, whatever the organism studied; row order is not kept.

Column: 13577_2023_Article_967.nxml--Gene_ID; 13577_2023_Article_967.nxml--Gene_symbol
Caption: cultured in RPMI with Dox (RPMI + Dox) or without Dox (RPMI-Dox). Overexpression of ENPP**2**  Tumorigenicity of cells transduced with either a single candidate gene or all nine genes (9 g-Li-7)(a)ENPP2OnSCGNFGFR4MCOLN3KCNJ16SMIM22SMIM24SERPINH1TMPRSS29 genes(b)
Genes (10): MCOLN3 CACNA1D ENPP2 TMPRSS2 SCGN FGFR4 SMIM22 SMIM24 KCNJ16 SERPINH1

Column: 13577_2023_Article_967.nxml--Gene_name
Genes (9): FGFR4 SERPINH1 ENPP2 SMIM24 SCGN TMPRSS2 SMIM22 MCOLN3 KCNJ16
